Gene lists read by software from the paper's tables and supplementary files (Rummagene). Names were converted to human gene symbols, whatever the organism studied; row order is not kept.

Genes (10): LBH, AGK, FLI1, THOC6, KLHL12, NOL6, COL21A1, DEDD, CAPZA2, PPP4C
Column: etm-17-05-3929.nxml--Gene_symbols
Caption: of 622 genes were extracted as DEGs. The top 20 DEGs are shown in **Table I**  The top 20 differentially expressed genes (DEGs)IDH3ARNF141TOMM22TSPAN12PDK1SAFBLRIF1INPP4AZBTB43SETD5

Genes (10): TSPAN12, TOMM22, ZBTB43, SAFB, PDK1, RNF141, LRIF1, INPP4A, IDH3A, SETD5
Column: etm-17-05-3929.nxml--Gene_symbols_1
Caption: of 622 genes were extracted as DEGs. The top 20 DEGs are shown in **Table I**  The top 20 differentially expressed genes (DEGs)IDH3ARNF141TOMM22TSPAN12PDK1SAFBLRIF1INPP4AZBTB43SETD5

Paper: PMC6468506
